Paper: PMC11201933
Gene lists read by software from the paper's tables and supplementary files (Rummagene). Names were converted to human gene symbols, whatever the organism studied; row order is not kept.

Column: biomolecules-14-00653.nxml-Table_1-Hierarchical_Cluster
Genes (12): COX5B, ABCC2, AASS, GMPPA, NAT2, RPL37A, SARDH, SPTLC1, GCDH, PIK3C2A, MCCC2, GPX4
